Paper: PMC8238659
Gene lists read by software from the paper's tables and supplementary files (Rummagene). Names were converted to human gene symbols, whatever the organism studied; row order is not kept.

Column: main.nxml--Antigen_Target
Caption: HLADRRORγt∗CD49d (α4)CTLA4∗NFAT∗CCR5IL5∗CD95CD7ICOSTbet∗IL4∗CD2IL17∗CD62LTIGITCCR6IL6∗CD8CD19CD14OX40CCR7CD28CD45ROCD69CRTH2PD-1CD127CXCR5CD27IFNγ∗CD45RACD3CD57CD38α4β7CD4CXCR4CD25CD161
Genes (29): B3GAT1, CCR5, CCR6, CCR7, CD14, CD19, CD2, CD27, CD28, CD38, CD4, CD69, CD7, CD8A, CTLA4, CXCR4, CXCR5, FAS, ICOS, IL17A, IL4, IL5, IL6, IL7R, KLRB1, PTGDR2, SELL, TIGIT, TNFRSF4
